Paper: PMC12275203
Source: Rummagene, which extracts columns of genes from supplementary tables. Genes are given as human symbols even where the study used another organism, and not in the table's order.

Column: main.nxml-Table_1-Exposure_Conclusion
Genes (24): CCL11, CCL2, CCL27, CCL5, CCL7, CSF3, CXCL1, CXCL12, CXCL9, HGF, IL10, IL13, IL17A, IL18, IL2, IL4, IL5, IL6, IL7, IL9, KITLG, MIF, TNFSF10, VEGFA
